Paper: PMC10943400
Source: Rummagene, which extracts columns of genes from supplementary tables. Genes are given as human symbols even where the study used another organism, and not in the table's order.

Column: main.nxml-Table_3-Run_FC
Genes (10): ATP5PF, F11, F2, F3, F9, F8, F12, F5, F7, F10
